Gene lists read by software from the paper's tables and supplementary files (Rummagene). Names were converted to human gene symbols, whatever the organism studied; row order is not kept.

Genes (24): CIMAP1B CMPK2 CXCL10 CXCL11 DDX60 EPSTI1 HERC5 HERC6 IFI35 IFI44L IFI6 IFITM1 ISG15 MDK MX1 OAS2 OAS3 OASL PLSCR1 PPA1 RTP4 SOCS1 STAT1 TAP2
Column: v1.xml-Table_3-Gene

Paper: PMC6204120
